Source: Rummagene, which extracts columns of genes from supplementary tables. Genes are given as human symbols even where the study used another organism, and not in the table's order.

Genes (14): ANXA4 BIRC5 BNIP3L DHFR DPYD DTYMK FANCG FEN1 IRAK1 MALT1 PDCD4 RAD23B TYMS UPP1
Column: 1476-4598-3-11.nxml--Altered_gene_in_one_or_more_derivatives
Caption: regulatory pathways affected as a result of treatment (e.g. apoptosis and DNA repair); Table **2**  Examples of some of the regulatory pathways affected by 5-FU exposure, and associated genes that were scored as up- or down-regulated in one or more HCT116 treatment-derivativesDHFRDPYDDTYMKTYMSUPANXA4BIRC5BNIP3LIRAK1MALT1PDCD4FANCGFEN1RAD23B

Paper: PMC411052
